Paper: PMC3687002
Source: Rummagene, which extracts columns of genes from supplementary tables. Genes are given as human symbols even where the study used another organism, and not in the table's order.

Column: v1.xml-Table_1-Official_GeneSymbol
Genes (39): APOB AQP8 ART4 CAPN13 CYP2A6 DNAJB2 DPEP1 ESRRB GABRA2 GBP7 IDS KCND2 KCTD12 KCTD5 KIF2C KLHL13 KLHL3 LAMB2 MIPEP NPM2 NR2F1 PAFAH1B1 PAQR4 PLOD2 PPP2R1A PPP2R2C PYGM RAD23A RARG RHD RNF144A RNF20 SRM TNXB TOPBP1 UBA6 UNC5C USP21 ZFAND3
